Paper: PMC8538369
Gene lists read by software from the paper's tables and supplementary files (Rummagene). Names were converted to human gene symbols, whatever the organism studied; row order is not kept.

Column: ijms-22-11251.nxml--Genes
Caption: 40 cycles of 95 °C for 15 s then 60 °C for 1 min. **Table 1**  Primers sets used for the qRT-PCRIL-2IL-3IL-4IL-6IL-7IL-10IL-12IL-15IL-18M-CSFIFN-αIFN-γFoxp3Notch1GAPDH
Genes (9): IL4, GAPDH, IL2, IL15, IL18, IL3, IL7, IL10, IL6
